Source: Rummagene, which extracts columns of genes from supplementary tables. Genes are given as human symbols even where the study used another organism, and not in the table's order.

Genes (19): VEGFA, HGF, MKRN3, LHX8, CSF3, IGF2, CXCL8, GAPDH, EED, FGF1, TYMP, IGF1, CSF2, TNF, MTDH, CSF1, PDGFB, FGF2, ANKRA2
Column: CAS-111-356-s002.xlsx-Sheet1-Table_S1_The_sequence_of_primers
Caption: control (U6 for miRNA and GAPDH for mRNA).21 The primers are listed in Table **S1**  Click here for additional data file

Paper: PMC7004514
